Paper: PMC7789576
Source: Rummagene, which extracts columns of genes from supplementary tables. Genes are given as human symbols even where the study used another organism, and not in the table's order.

Column: 12920_2020_848_MOESM10_ESM.docx-0-Gene_ID
Caption: Gene imprint, Catalogue of Imprinted Genes and other imprinted gene analysis resources (Additional file **10**)  Additional file 10: Table S1. gDMR sequence information of 18 imprinted genes
Genes (11): GNAS, GRB10, INPP5F, MCTS2, MEST, NAP1L5, NNAT, PEG10, PLAGL1, SNRPN, ZIM2

Column: 12920_2020_Article_848.nxml--Imprinted_genes
Caption: with CHD and 28 healthy children as controls in Capital Institute of Pediatrics (Table **3**)  Risk analysis results of gDMRs methylation levels of imprinted genes and CHD occurrenceGRB10MESTPEG10NAP1L5INPP5FfPLAGL1MEG3f
Genes (5): GRB10, MEST, NAP1L5, PEG10, PLAGL1

Column: 12920_2020_848_MOESM11_ESM.docx-0-Gene_ID
Caption: the selected imprinted genes were retrieved to confirm using the UCSC database (Additional file **11**)  Additional file 11: Table S2. Primer sequence information of 18 imprinted genes
Genes (10): GNAS, IGF2, INPP5F, MEST, NAP1L5, NNAT, PEG10, PLAGL1, SNRPN, ZIM2
